Paper: PMC7590468
Gene lists read by software from the paper's tables and supplementary files (Rummagene). Names were converted to human gene symbols, whatever the organism studied; row order is not kept.

Column: 12920_2020_Article_813.nxml--GENE
Caption: Screening of genes known to cause POF (Additional file **1**)  Potential causal variants detected in 8 patients with POF by whole-exome sequencingcDNAEIF2B3ERCC6HFM1MCM8MCM9PRE PLSALL4TG
Genes (7): HFM1, ERCC6, MCM9, SALL4, MCM8, EIF2B3, TG

Column: 12920_2020_813_MOESM1_ESM.xlsx-Table_S1-Table_S1_List_of_POF_POI_genes_131
Caption: deleterious variants, and functional annotation were conducted to identify potential POF causative variants (Fig. **1**)  Additional file 1: Table S1. List of POF/POI genes (131). List of candidate POF genes obtained from four public databases (DisGeNET, Monarch, MalaCards and NCBI:Gene) that collect genes and variants associated with human disease. Table S2. Primers used for confirming selected variants. Table S3. Genes with identical rare variants (MAF ≤ 0.01) detected in more than one individual. Table S4. Identical coding variants found in two or more individuals via whole-exome sequencing. VEST analysis generates values between 0 and 1, and scores ≥ 0.5 were classified as pathogenic variants and those < 0.5 as benign. CADD analysis generates a PHRED-like scaled value. Scores ≥ 20 were classified as pathogenic variants and those < 20 as benign. Variants satisfying both CADD ≥ 20 and VEST ≥ 0.5 were classified as pathogenic
Genes (123): LMNA, NBN, VEGFA, TWNK, BRD2, TSHB, PCMT1, SELENBP1, ACSL6, CDKN1B, MSH5, AR, DCAF17, EIF2B2, ACTB, STAG3, MRPS22, FOXE1, ACVR2B, TGFBR3, INHBB, NR5A1, EIF2B4, POF1B, SDCCAG8, EIF2B5, SPIDR, KDR, MTHFR, AIRE, NFE2L2, FST, AIP, TP63, LHX8, DIAPH2, MSH4, DACH2, HELQ, ADAMTS19, NANOS3, ESR1, BRCA1, INVS, DAZL, GALT, XPNPEP2, PRL, CYP2C19, AARS2, AFF2, AMHR2, COL1A1, POU5F1, FOXL2, FANCF, LAMC1, TYMS, SGO2, PMM2, USP8, PREPL, NPHP3, ADIPOQ, ACTN4, WT1, FANCA, GDF9, PCSK1, EIF2B3, MCM9, TG, BCKDHB, CYP2B6, HFM1, FOXO3, WDR19, CD38, GPR3, MTRR, SKP2, WNT4, ERCC6, EIF2B1, CEP290, FSHR, FOXO4, FIGLA, LARS2, EXO1, MCM8, HSD17B4, SALL4, NLRP5, BMP15, AMH, DMC1, POLG, KITLG, RIN2, ERAL1, PSMC3IP, SYCE1, PABPC5, USP9X, SPO11, IQCB1, CEP164, NPHP4, NOBOX, ADAMTS16, NUP107, CYP19A1, HSPA5, CITED2, FANCM, INHA, CXCL12, FMR1, IFT54, NPHP1, PGRMC1, RCBTB1

Column: 12920_2020_813_MOESM1_ESM.xlsx-Table_S2-Table_S2_Primers_used_for_confirming_selected_variants
Genes (9): HBP1, ERCC6, SALL4, MCM9, EIF2B3, MCM8, PREPL, HFM1, TG

Column: 12920_2020_813_MOESM1_ESM.xlsx-Table_S3-Unnamed_1
Genes (13): PDCL2, MROH7, ATP13A4, RNF216, ENPP6, SIRT5, ARHGEF3, TOR3A, CCN6, TRUB1, CEP295, ABCA5, HOXA4

Column: 12920_2020_813_MOESM1_ESM.xlsx-Table_S3-Unnamed_2
Genes (13): ABCB5, YIPF7, ATF7IP, LMO7, RUFY2, SLC28A1, FBXO47, CHST12, PPP1R36, TRPM7, TTN, MTIF2, FCRL3

Column: 12920_2020_813_MOESM1_ESM.xlsx-Table_S3-Unnamed_3
Genes (13): S1PR3, USP53, CWF19L2, SLC3A1, PRRC2C, CAPRIN2, LRRN3, ZBTB26, NT5C1B-RDH14, FDXACB1, ADAM21, GOLGA4, ZFHX4

Column: 12920_2020_813_MOESM1_ESM.xlsx-Table_S3-Unnamed_4
Genes (10): SDK1, ADAMTSL1, LMBRD1, PTPRG, MAML3, FER1L6, CYP4F12, SYNJ1, VPS13C, CCNJ

Column: 12920_2020_813_MOESM1_ESM.xlsx-Table_S3-Unnamed_5
Genes (11): AMPD3, QRFPR, TCF7, VPS33B, OR51S1, PCOLCE2, CDS1, SEMA6D, METTL21A, DCC, GPLD1

Column: 12920_2020_813_MOESM1_ESM.xlsx-Table_S3-Unnamed_6
Genes (11): SHKBP1, DCT, AP4B1, RELN, INTS14, TRAM1, HNRNPUL2, SGCA, MICAL2, PDC, CEP162

Column: 12920_2020_813_MOESM1_ESM.xlsx-Table_S4-Table_S4_Identical_coding_variants_found_in_two_or_more_individuals_via_whole-exome_sequencing
Genes (71): YIPF7, CCNJ, PCOLCE2, MICAL2, LMBRD1, PDC, TTN, PRRC2C, SLC3A1, INTS14, PPP1R36, CEP295, OR51S1, PDCL2, MAML3, TCF7, VPS13C, SLC17A1, ATP13A4, CWF19L2, TRAM1, AP4B1, MTIF2, SIRT5, MROH7, SYNJ1, ATF7IP, SEMA6D, SGCA, FCRL3, FER1L6, GPLD1, ENPP6, S1PR3, CYP4F12, LRRN3, USP53, METTL21A, TRUB1, CEP162, HOXA4, DCC, ARHGEF3, FDXACB1, TOR3A, ABCB5, ZFHX4, SHKBP1, CDS1, CAPRIN2, ADAMTSL1, CHST12, TRPM7, GOLGA4, VPS33B, AMPD3, ADAM21, FBXO47, NT5C1B-RDH14, CCN6, RNF216, QRFPR, RELN, DCT, LMO7, SDK1, ZBTB26, RUFY2, ABCA5, HNRNPUL2, PTPRG
